Paper: PMC10906954
Gene lists read by software from the paper's tables and supplementary files (Rummagene). Names were converted to human gene symbols, whatever the organism studied; row order is not kept.

Column: jjad166_suppl_supplementary_figure_s5.pdf-0-Unnamed_27
Genes (5): LY86, TBXT, NFASC, SI, AIP

Column: jjad166_suppl_supplementary_figure_s6.pdf-1-CD14
Genes (17): EVI2B, TLR5, CD53, MARCO, FGL2, SLC24A4, SIGLEC16, ASGR1, IRF8, PTPRC, ITGB2, SLC1A3, PLEK, ITGA4, AIF1, SLC8A1, ITGAL
